Source: Rummagene, which extracts columns of genes from supplementary tables. Genes are given as human symbols even where the study used another organism, and not in the table's order.

Genes (9): CD4, GPANK1, PPT2, WHR1, SLC25A5, ANKRD11, PRB3, CD6, CLIC1
Column: main.nxml--BC_007
Caption: strong similarities between 1H-NMR shifts of the BC 007-peptide samples and the potassium-induced structure (**Table 1**)  The guanine-G8/thymine-H6 signal assignments of BC 007 in the presence of the SARS-CoV-2-derived peptides YRLFRK and HRFYRLAN and potassium ions. The potassium data serve for folding control; data were normalised to the H2O-signalYRLFRKG1G2T3T4G5G6T7G8T9G10G11T12T13G14G15

Paper: PMC7605794
